Paper: PMC12831417
Gene lists read by software from the paper's tables and supplementary files (Rummagene). Names were converted to human gene symbols, whatever the organism studied; row order is not kept.

Column: 40478_2025_2204_MOESM3_ESM.docx-0-Antibody
Genes (10): BCL11B, RAB3GAP1, ATG16L1, HOPX, ATG3, SOX2, GFAP, DCX, MAP1LC3A, ATG5
